Paper: PMC11648249
Source: Rummagene, which extracts columns of genes from supplementary tables. Genes are given as human symbols even where the study used another organism, and not in the table's order.

Column: mmc1.pdf-0-Gene
Genes (9): BAG3, GAPDH, HP1BP3, LAMB2, NUP205, PI4KA, RAB4B, S100A9, TMEM40

Column: mmc1.pdf-1-TF
Genes (7): ASCL2, CUX2, IRF4, NPAS4, RUNX2, SPI1, ZFX

Column: mmc4.xlsx-Table_S5-Unnamed_1
Genes (1269): A1BG, A2M, ABCD3, ABCE1, ABHD11, ABHD12, ABLIM3, ACAA2, ACADVL, ACAT1, ACLY, ACO2, ACOX3, ACSL3, ACSL4, ACTA2, ACTB, ACTC1, ACTG1, ACTN1, ACTR1A, ACTR2, ACTR3, ADAM12, ADAMTSL4, ADAR, ADD1, ADGRE5, ADGRG1, ADH5, AFDN, AGFG1, AGL, AGO2, AGT, AHCY, AHNAK, AIFM1, AIMP1, AK2, AKAP12, AKR1A1, AKR1B1, ALDH4A1, ALDH7A1, ALDOA, ALG12, ALG2, ALG5, ALG6, ALOX5AP, ALPP, ANAPC4, ANK1, ANKFY1, ANO10, ANO6, ANPEP, ANXA1, ANXA11, ANXA2, ANXA5, ANXA6, ANXA7, AOC1, AOC3, AP1B1, AP1G1, AP1M1, AP2A1, AP2A2, AP2B1, AP2M1, AP2S1, AP3B1, APCS, APEX1, APMAP, APOA1, APOB, APOC1, APOC3, APOD, APOE, APOOL, ARCN1, ARF1, ARF4, ARF6, ARHGAP17, ARHGEF2, ARHGEF7, ARL1, ARL6IP5, ARL8A, ARPC2, ARPC3, ARPC4, ARPC5, ASPN, ATAD3A, ATL3, ATP13A1, ATP1A1, ATP1A2, ATP2A2, ATP2B1, ATP2B4, ATP5F1A, ATP5F1B, ATP5F1C, ATP5F1D, ATP5MG, ATP5PB, ATP5PD, ATP5PO, ATP6V0A1, ATP6V0C, ATP6V0D1, ATP6V1A, ATP6V1B2, ATP6V1E1, B2M, BAG2, BAG3, BANF1, BASP1, BCAM, BCAP31, BCL2, BGN, BLVRB, BSG, BST2, C1QC, C3, C6, C9, CALD1, CALM3, CALR, CALU, CAMK2G, CAMP, CAND1, CAP1, CAPN1, CAPN6, CAPNS1, CAPRIN1, CAPZA1, CAPZA2, CAPZB, CARHSP1, CAT, CAV1, CAV2, CAVIN3, CBX3, CCAR2, CCDC47, CCT2, CCT3, CCT4, CCT5, CCT6A, CCT7, CCT8, CD14, CD151, CD34, CD36, CD44, CD46, CD47, CD63, CD81, CD9, CD99, CDH1, CDH5, CDIPT, CDK5RAP3, CEMIP2, CFH, CFL1, CHCHD3, CHD4, CHID1, CHMP6, CIRBP, CISD2, CKAP4, CLDN4, CLIC4, CLIC5, CLINT1, CLTA, CLTB, CLTC, CLU, CMAS, CNDP2, CNIH4, CNN1, CNN2, CNN3, CNOT1, COL15A1, COL18A1, COL1A1, COL1A2, COL3A1, COL4A1, COL4A2, COL5A1, COL5A3, COL6A1, COL6A2, COLEC12, COLGALT1, COMT, COPA, COPB1, COPB2, COPE, COPG1, COPS3, COPZ1, CORO1C, COX4I1, COX5A, COX5B, COX6A1, COX6C, COX7A2, COX7C, COXFA4, CP, CPM, CPNE1, CPSF6, CPT1A, CPT2, CROCC, CRYAB, CS, CSE1L, CSH2, CSNK2A1, CSPG4, CSRP1, CSRP2, CSTB, CTNNA1, CTNNA2, CTNNB1, CTNND1, CTSD, CTSG, CTTN, CUL2, CYB5A, CYB5B, CYB5R1, CYB5R3, CYBB, CYC1, CYFIP1, CYP11A1, CYP19A1, CYP20A1, DAB2, DAD1, DAG1, DAZAP1, DBT, DCAF1, DCN, DCTN1, DCTN2, DCXR, DDB1, DDOST, DDRGK1, DDX1, DDX17, DDX39B, DDX3X, DDX5, DEK, DERL1, DES, DHX15, DHX9, DIABLO, DIAPH1, DIAPH2, DKC1, DLAT, DLD, DLST, DNAJA1, DNAJB11, DNAJC11, DNAJC13, DNAJC3, DNM1L, DNM2, DNPEP, DOLPP1, DPAGT1, DPM1, DPP4, DPY30, DPYSL2, DRG1, DSC2, DSG2, DSP, DYNC1H1, DYNC1LI2, DYNLL2, DYSF, ECM1, ECPAS, EEA1, EEF1A1, EEF2, EFEMP1, EFR3A, EFTUD2, EGFLAM, EGFR, EHD1, EHD2, EIF2S3, EIF3A, EIF3B, EIF3C, EIF3D, EIF3E, EIF3G, EIF3I, EIF3L, EIF3M, EIF4A1, EIF4A3, EIF4G1, EIF4H, EIF5A, ELAVL1, ELOVL1, EMC1, EMC2, EMC7, EMD, ENO1, ENPEP, ENPP1, ENTPD1, EPB41, EPB41L3, EPB42, EPHX1, EPPK1, EPS15L1, ERAP1, ERGIC3, ERH, ERLEC1, ERLIN1, ERLIN2, ERMP1, ERP29, ERP44, ERVW-1, ESYT1, ESYT2, ETFA, ETFDH, EWSR1, EXOC1, EXOC2, EXOC4, EXOC5, EXOC8, EZR, F11R, F13A1, FAF2, FAM120A, FARP1, FARSA, FASN, FAU, FBLN1, FBLN2, FBLN5, FBN1, FBN2, FCGR2B, FCGRT, FDX1, FERMT2, FGA, FGB, FGG, FH, FHL1, FHL2, FIS1, FKBP10, FKBP2, FKBP8, FLNA, FLNB, FLNC, FLOT2, FLT1, FMOD, FN1, FNDC3A, FOLR2, FSCN1, FTH1, FTL, FUBP1, FUS, GAA, GAK, GALE, GANAB, GAPDH, GBE1, GBF1, GCN1, GDF15, GDI1, GDI2, GFPT1, GGH, GHITM, GID8, GIMAP1, GLG1, GLRX, GLRX3, GLUD1, GNA11, GNA13, GNAI1, GNAI2, GNAI3, GNAQ, GNAS, GNB1, GNB2, GNG12, GOLGA2, GOLGA4, GOLGB1, GOLPH3, GOLT1B, GOSR2, GPC3, GPD2, GPI, GPX3, GSN, GSTK1, GSTP1, GUCY1B1, GYPA, HACD3, HACL2, HADH, HADHA, HADHB, HBA1, HBA2, HBB, HBD, HBG1, HBG2, HBZ, HCFC1, HDAC1, HDGF, HDLBP, HEXB, HIBADH, HK1, HLA-A, HLA-B, HM13, HMGB1, HMGB2, HMGB3, HMGN2, HNRNPA0, HNRNPA1, HNRNPA2B1, HNRNPA3, HNRNPAB, HNRNPC, HNRNPD, HNRNPDL, HNRNPF, HNRNPH2, HNRNPH3, HNRNPK, HNRNPM, HNRNPU, HNRNPUL2, HOOK3, HP, HP1BP3, HPGD, HPX, HSD11B2, HSD17B1, HSD17B10, HSD17B12, HSD17B2, HSD17B4, HSD3B1, HSDL2, HSP90AA1, HSP90AB1, HSP90B1, HSPA5, HSPA8, HSPA9, HSPB1, HSPD1, HSPE1, HSPG2, HTRA1, HUWE1, IARS2, ICAM1, IDH2, IDH3A, IDH3B, IDH3G, IFI16, IFI30, IGF2BP3, ILF2, ILF3, ILK, IMMT, IMPDH2, INF2, IPO11, IPO5, IPO7, IPO9, IQGAP1, ISYNA1, ITGA1, ITGA2B, ITGA3, ITGA5, ITGA6, ITGAV, ITGB1, ITGB4, ITGB6, JUP, KATNAL2, KCNN4, KDELR1, KDELR2, KDSR, KHDRBS1, KHSRP, KIF5B, KMO, KPNA4, KPNA6, KPNB1, KRT18, KRT19, LACTB, LAMA1, LAMA2, LAMA4, LAMA5, LAMB1, LAMB2, LAMC1, LAMP1, LAMP2, LASP1, LBP, LCP1, LDHA, LDHB, LEMD2, LGALS1, LGALS3, LGALS3BP, LIMS1, LIN28B, LMAN1, LMAN2, LMF2, LMNA, LMNB1, LMNB2, LMOD1, LNPEP, LONP1, LPCAT3, LPL, LPP, LRP1, LRP8, LRPPRC, LRRC59, LSS, LTBP1, LYN, LYPLA2, MACF1, MAN1A2, MAN2A1, MAOA, MAOB, MAP1S, MAP2K3, MAP4, MARCKS, MATR3, MCAM, MDH2, MEST, METTL16, MFAP4, MGP, MLEC, MME, MOGS, MOV10, MPDU1, MPO, MPP1, MPP7, MPRIP, MPV17, MRC1, MRE11, MSN, MT-ATP6, MT-ATP8, MT-CO1, MT-CO2, MT-ND1, MT-ND4, MTOR, MTREX, MTX2, MVP, MYCBP, MYH10, MYH14, MYH9, MYL12B, MYL4, MYL6, MYLK, MYO1B, MYO1C, MYO1D, MYO5B, MYOF, NAGK, NAMPT, NAP1L1, NAPA, NAPRT, NCKAP1, NCLN, NCSTN, NDRG1, NDUFA12, NDUFA13, NDUFA5, NDUFA8, NDUFA9, NDUFAB1, NDUFAF4, NDUFB10, NDUFB11, NDUFB9, NDUFS2, NDUFS5, NDUFS7, NDUFS8, NDUFV1, NDUFV2, NECTIN2, NID1, NID2, NNT, NONO, NOP56, NOP58, NOS3, NPEPPS, NPM1, NRBP1, NRK, NSDHL, NT5C2, NT5E, NUCB2, NUCLEOLIN, NUDT21, NUMA1, NUP107, NUP133, NUP155, NUP188, NUP205, NUP54, NUP58, NUP62, NUP85, NUP93, NUP98, OCIAD1, OGDH, OGN, OLA1, OPA1, ORM1, OSTF1, P4HA1, P4HB, PA2G4, PABPC1, PACSIN3, PAEP, PAFAH1B2, PALLD, PAPPA, PARP1, PC, PCBP1, PCBP2, PCCB, PCMT1, PCYOX1, PDCD4, PDCD6IP, PDGFRB, PDHA1, PDHB, PDIA3, PDIA4, PDIA5, PDIA6, PDLIM1, PDLIM5, PDLIM7, PDPK1, PDS5B, PECAM1, PEF1, PELP1, PFKL, PFN1, PGAM1, PGK1, PGM1, PGM2, PGRMC1, PGRMC2, PHB2, PHGDH, PI4KA, PICALM, PIGO, PIGS, PIGT, PKM, PKP3, PLEC, PLIN3, PLOD1, PLOD3, PLXNB2, PML, PNPLA6, POLR2H, POLR2I, PON2, POR, POSTN, PPIA, PPIB, PPL, PPOX, PPP1CB, PPP1R12A, PPP2CA, PPP2R1A, PPP2R2A, PPP6R3, PRCP, PRDX1, PRDX2, PRDX3, PRDX4, PRDX5, PRDX6, PRG2, PRKACA, PRKAG1, PRKAR2A, PRKCSH, PRKDC, PRMT5, PROCR, PRPF19, PRSS8, PSG1, PSMA4, PSMA5, PSMA6, PSMA7, PSMB1, PSMB4, PSMB6, PSMC1, PSMC2, PSMC3, PSMC5, PSMC6, PSMD1, PSMD11, PSMD12, PSMD13, PSMD14, PSMD2, PSMD3, PSMD6, PSMD7, PTBP1, PTGES, PTGES2, PTPN1, PTPRF, PTRH2, PURA, PURB, PXDN, PXN, PYGB, PZP, QSOX1, RAB10, RAB11B, RAB14, RAB18, RAB1A, RAB1B, RAB21, RAB2A, RAB35, RAB4B, RAB5A, RAB5B, RAB5C, RAB6A, RAB7A, RAB8A, RAC1, RACK1, RAD23B, RAI14, RALA, RALB, RALGAPB, RALY, RAN, RANBP2, RANGAP1, RAP1B, RAP2B, RASA1, RBM14, RBMS1, RBMX, RCN1, RCN2, REEP5, RER1, RETREG3, RHCE, RHOA, RHOC, RHOG, RMDN3, RPL10, RPL10A, RPL11, RPL12, RPL13, RPL13A, RPL14, RPL15, RPL17, RPL18, RPL18A, RPL19, RPL21, RPL22, RPL23, RPL23A, RPL24, RPL26, RPL27, RPL27A, RPL28, RPL29, RPL3, RPL30, RPL31, RPL32, RPL34, RPL35, RPL35A, RPL36, RPL37A, RPL38, RPL4, RPL5, RPL6, RPL7, RPL8, RPL9, RPLP0, RPLP1, RPLP2, RPN1, RPN2, RPS10, RPS11, RPS12, RPS13, RPS14, RPS15, RPS15A, RPS16, RPS17, RPS19, RPS2, RPS20, RPS21, RPS23, RPS24, RPS26, RPS27, RPS29, RPS3, RPS3A, RPS4X, RPS5, RPS6, RPS7, RPS8, RPSA, RRAS, RRAS2, RRBP1, RSL1D1, RSU1, RTCB, RTN2, RTN3, RTN4, RTRAF, RUVBL2, S100A10, S100A11, S100A4, S100A8, S100A9, S100P, SACM1L, SAMHD1, SAR1A, SAR1B, SCAMP2, SCARB1, SCARB2, SCCPDH, SCFD1, SCIN, SCYL1, SDC1, SDCBP, SDHA, SDHB, SDHC, SEC11A, SEC13, SEC16A, SEC22B, SEC23A, SEC23B, SEC23IP, SEC24A, SEC24B, SEC24C, SEC31A, SEC61B, SEC61G, SEH1L, SEL1L, SELENOI, SELENOT, SERPINA1, SERPINB9, SERPINC1, SERPINE1, SERPINH1, SET, SF3B1, SF3B2, SF3B3, SF3B4, SF3B6, SFN, SFPQ, SFXN1, SFXN3, SH3GLB1, SIGMAR1, SLC1A3, SLC22A11, SLC25A1, SLC25A11, SLC25A13, SLC25A22, SLC25A3, SLC25A4, SLC25A5, SLC25A6, SLC26A2, SLC2A1, SLC3A2, SLC40A1, SLC44A1, SLC4A1, SLC5A6, SLC7A5, SLC9A1, SMC1A, SMPD4, SNAP23, SND1, SNRNP200, SNRNP40, SNRPD1, SNRPD3, SNRPE, SNRPG, SNRPN, SNU13, SNX18, SNX2, SNX6, SNX8, SNX9, SOD2, SON, SORBS1, SORBS2, SPCS1, SPCS2, SPCS3, SPINT1, SPTA1, SPTAN1, SPTB, SPTBN1, SPTLC1, SRP14, SRP54, SRP72, SRSF1, SRSF2, SRSF3, SSB, SSBP1, SSR1, SSR4, ST13, ST3GAL4, STAB1, STAT1, STAT3, STAT5A, STAT5B, STEAP4, STIM1, STK3, STOM, STOML2, STS, STT3A, STT3B, STX18, STX7, STXBP2, STXBP3, SUB1, SUCLG1, SUMO2, SUN2, SVEP1, SYMPK, SYNCRIP, SYNE2, SYNPO, SYVN1, TAGLN, TAGLN2, TARDBP, TBK1, TBX2, TCP1, TECR, TEX10, TF, TFAP2A, TFG, TFRC, TGFBI, TGM2, THBD, THEM6, THY1, TIMM50, TIMMDC1, TIMP3, TINAGL1, TJP1, TKT, TLN1, TLN2, TM9SF3, TM9SF4, TMED1, TMED10, TMED2, TMED4, TMED5, TMED9, TMEM167A, TMEM214, TMEM258, TMEM33, TMEM43, TMOD3, TMPO, TMX1, TNFAIP8, TNPO1, TNPO2, TNPO3, TNS1, TOM1, TOMM22, TOMM40, TOMM70, TOP2B, TOR1AIP1, TPD52L2, TPI1, TPM1, TPM3, TPM4, TPP1, TPR, TRA2B, TRIM25, TRIM28, TSPAN9, TSPO, TTC7B, TTN, TTR, TUBA1A, TUBA1B, TUBA4A, TUBB2A, TUBB4A, TUBB4B, TUBB6, TUFM, TUSC3, TXN, TXNDC5, U2AF2, UBA1, UBA6, UBC, UBE2L3, UBR4, UFL1, UFSP2, UGDH, UGGT1, UPF1, UQCRB, UQCRC1, UQCRFS1, UQCRQ, USO1, USP5, USP7, USP9X, UTRN, UTS2, VAC14, VAMP3, VAMP8, VAPA, VAPB, VCAN, VCL, VCP, VDAC1, VDAC2, VDAC3, VIM, VKORC1L1, VMP1, VPS18, VPS29, VPS35, VPS35L, VPS45, VSIR, VTN, VWF, WASHC5, WDR1, WDR18, WFS1, XPO1, XPO7, XRCC5, XRCC6, XRN2, YES1, YME1L1, YWHAB, YWHAG, YWHAH, YWHAQ, YWHAZ, ZMPSTE24
